Paper: PMC12257706
Source: Rummagene, which extracts columns of genes from supplementary tables. Genes are given as human symbols even where the study used another organism, and not in the table's order.

Column: 12967_2025_6739_MOESM1_ESM.xlsx-Table_S3-Unnamed_2; 12967_2025_6739_MOESM1_ESM.xlsx-Table_S3-Unnamed_23
Genes (16): ARL17B, CD2AP, SLC39A13, CR1, NDUFAF6, GRN, EGFR, TP53INP1, LRRC37A, FCER1G, SNX31, PRSS36, PABPC1, APH1B, TSPAN14, ACE

Column: 12967_2025_6739_MOESM1_ESM.xlsx-Table_S4-Unnamed_3; 12967_2025_6739_MOESM1_ESM.xlsx-Table_S4-Unnamed_24
Genes (7): PICALM, EGFR, RABEP1, LRRC37A, RIN3, JAZF1, SNX31

Column: 12967_2025_6739_MOESM1_ESM.xlsx-Table_S5-Unnamed_3; 12967_2025_6739_MOESM1_ESM.xlsx-Table_S5-Unnamed_24
Genes (15): ARL17B, ACE, PRSS36, CASS4, FERMT2, PICALM, EGFR, JAZF1, SCIMP, BIN1, PABPC1, SNX31, USP6NL, RABEP1, KANSL1

Column: 12967_2025_6739_MOESM1_ESM.xlsx-Table_S7-Table_S7_Druggability_of_candidate_causal_genes; 12967_2025_6739_MOESM1_ESM.xlsx-Table_S7-Unnamed_1
Genes (26): CD2AP, SCIMP, KANSL1, LRRC37A, CASS4, EGFR, TSPAN14, RIN3, ARL17B, APH1B, SLC39A13, GRN, SNX31, JAZF1, USP6NL, RABEP1, PRSS36, PICALM, BIN1, ACE, FCER1G, FERMT2, PABPC1, TP53INP1, CR1, NDUFAF6
